Paper: PMC11412961
Source: Rummagene, which extracts columns of genes from supplementary tables. Genes are given as human symbols even where the study used another organism, and not in the table's order.

Column: Table1.xlsx-St_Jude_Cancer-Supplementary_Table_2_NCH_Cohort_Curated_Gene_List
Genes (560): HAX1 EXT2 FANCF SF3B1 IL6ST EZR CLTC CANT1 GOPC RPN1 AFF1 RUNX1 HOXA9 PCM1 MDM2 RPS17 FIP1L1 NHP2 LHFPL6 DNM2 TFG RPL35A PAX7 WWTR1 WAS SHROOM2 SDC4 PHF6 CRTC1 SNX29 XPA TOP1 SDHAF2 SDHC SH2D1A NTRK1 SPECC1 NFIB ARNT FLI1 TNFAIP3 ERCC2 RPL22 DEK FOXO3 RAD50 RPL5 ABL2 RECQL4 ABL1 BTG1 FANCE TPR WDCP CREB1 FRG1 TFPT ASXL1 MLLT1 FANCI SEPTIN6 EPCAM FUBP1 ARID1A MLLT3 SRSF3 MUTYH BCL3 ERCC1 MYD88 HOXA13 DDB2 CCND1 ELL MUC1 POT1 REL FLNA BCL6 SEPTIN9 SDHB ZNF521 FLT3 ASPSCR1 ELK4 MLLT10 CDK4 STK11 TPM4 PDGFRB RBM15 LAMA5 FHIT DIP2B MET U2AF1 PICALM MYCL HSP90AA1 ZRSR2 RAP1GDS1 KDSR JAK1 KIF5B GPC3 PDE4DIP CARD11 BCR BMP4 NTRK3 TSHR BRD4 MLLT11 SLC45A3 AFF4 KMT2D CEP43 XPC VTI1A TERT OMD FGFR1 POLE ITK MNX1 CREB3L2 NUMA1 PRRX1 ERCC3 CCND2 GOLGA5 BCL2 BRAF CDK6 TTL HSP90AB1 KNL1 SH2B3 AMER1 ABCD1 MRTFA GAR1 KAT6B DDX5 MAP2K4 COX6C SSX4 EP300 TLX1 CDKN2C SET FANCD2 DICER1 BCL11A AKAP9 RPL11 MAX SHOC2 MSI2 KRAS CD79A RET FSTL3 BRCA1 PML KDM5A BRCA2 FANCG LCP1 FGFR3 BCL9 BRIP1 FANCM NOTCH1 PAX5 SEPTIN5 HMGA2 MECOM RARA IDH1 MSH2 PALB2 CDKN2A SPRED1 PCSK7 STXBP2 SUFU SDHD NBN XRCC2 MRE11 AFDN PRCC SETD2 RAF1 ATIC RNF213 CCNB1IP1 LASP1 SSX2 BUB1B AKT1 PTPN11 NF2 TCEA1 RTEL1 IDH2 TAF15 PBRM1 TRD ACKR3 GNA11 KDR HMGA1 NOP10 TCL1A KIAA1549 CASP10 ZBTB16 AXIN2 HOXC11 MAML2 CRLF2 EXT1 NDRG1 IGK JAK2 RAD51C NCOA4 FCRL4 CASP8 BMPR1A SOCS1 PBX1 TNFRSF14 TRIP11 CBFA2T3 EGFR FUS POLD1 ARID2 PER1 CD74 ABCA4 IL2 HOXA11 TCF7L1 MAP2K2 ETV5 SBDS KIT PATZ1 FANCA PINK1 JAZF1 CD79B RHPN2 LRIG3 FOXL2 POU5F1 TRA FANCC PIK3R1 POU2AF1 COL1A1 CIITA DKC1 SRGAP3 TCF7L2 VHL KMT2C DUSP10 CCDC6 TGFBR1 MALT1 SLC34A2 ZMYM2 MYB GATA2 TRIM27 FOXO1 FBXO11 DDX10 HOXB13 FNBP1 APC TAL1 GATA3 IL7R PRF1 EPS15 MLLT6 NONO NSD2 KMT2A CRTC3 DNMT3A BCOR HIP1 NSD1 FGFR2 MAF SCN9A NUP98 ELF4 MDM4 PSIP1 PMS2 CTNNB1 MSH6 KDM6A MTCP1 WRAP53 SH3GL1 PHOX2B TRB PPM1D PLAG1 EZH2 ABI1 BRD3 TSC2 NPAT TINF2 KLF6 MYNN ECT2L FLCN KDM5C NFKB2 ERCC5 AFF3 WT1 SOX2 NRAS TET1 G6PC3 RBM8A RABEP1 TGFBR2 MN1 PTCH1 SMO CDK12 USP6 SSX1 ROS1 HOOK3 SOS1 ACSL3 SYK CNTRL ELANE RAD51D AKT2 ACSL6 CBFB ATRX TRG NUTM1 RALGDS CHEK2 NF1 ALDH2 IL21R LPP PMEL CDC73 MAP2K1 ERCC4 H3-3A EBF1 RAG1 GATA1 BCL11B OTX2 KTN1 DIS3L2 FH SCG5 TET2 HOXD13 NCOA1 ARID5B IGH IKZF1 GAS7 FBXW7 NCOA2 ETV6 RMI2 FOXP1 PAX8 DDX6 CDH11 ZNF331 BARD1 NUP214 MFN2 POU2AF3 SDHA RB1 CHCHD7 SMC1A POLD3 CDKN1C HEY1 RAG2 H4C9 ETV1 CHN1 CDKN1A PIM1 GPHN IRF4 MYCN OLIG2 RHBDF2 EML4 RANBP17 SMARCA4 SMARCB1 JUN EIF4A2 WIF1 TPM3 RHOH HERPUD1 NUTM2B CBL RPS19 CIC NOTCH2 PPP2R1A MAFB PPARG BLM RAD51B SUZ12 YWHAE TFRC PRKAR1A CCND3 BAP1 SMAD4 HOXD11 SFPQ UNC13D TRIM33 NCKIPSD RAB27A FEV EIF3H NACA LYL1 IGL LMO1 PIK3CA WRN NR4A3 TP53 NIN FANCL THRAP3 MSN CDH1 ARHGEF12 PDGFRA TRIM24 ATM ABRAXAS1 TSC1 TFE3 TAL2 TYK2 GREM1 DAXX ALK XPO1 TMEM127 MITF PRDM1 PDGFB BIRC3 GMPS NPM1 TLX3 HOXC13 MEN1 JAK3 CREBBP TCF12 CAMTA1 FCGR2B RPS7 RPS24 EWSR1 FANCB IGF2R CD274 CLTCL1 ELN FRG2 PMS1 PDCD1LG2 LIFR MYC NFE2L2 GNAS ERG HRAS CYLD HNRNPA2B1 CNBP FOXO4 PTEN TCF3 TENT5C CHIC2 BCL7A CREB3L1 CCNE1 SRSF2 FAP TNFRSF17 MPL CDX2 PALLD MED12 TMPRSS2 LCK CBLC SS18L1 MLF1 STX11 DDIT3 CLP1 CBLB BTK SS18 ETV4 CARS1 BCL10 P2RY8 CDC25A CEBPA PRDM16 HLF KLK2 NUTM2A ARHGAP26 SMAD7 LMO2 NKX2-1 MLH1 GNAQ PAX3 ERBB2 KAT6A ZNF384

Column: Table1.xlsx-COSMIC_Cancer_Gene_Census-Supplementary_Table_2_NCH_Cohort_Curated_Gene_List
Genes (718): DDX6 LHFPL6 FOXA1 EXT1 SLC34A2 ZNF479 GATA1 DNM2 FOXO3 PTK6 PTPRT DEK FBXO11 TMPRSS2 KLF4 ARID1B NSD2 NUP98 PABPC1 CNTNAP2 U2AF1 WNK2 PCBP1 CCNE1 NAB2 ARHGEF12 PRDM1 TRRAP CREBBP NRG1 BARD1 TSC1 NCOA2 ARID1A CDX2 DDX10 RBM10 QKI GPC3 FBLN2 CDH11 DCAF12L2 CYSLTR2 PAX8 SSX1 CREB1 DDB2 MLLT10 DCTN1 PTPRK RAD51B ABL1 FOXR1 POU2AF1 LSM14A CCND3 ROBO2 HSP90AA1 ANK1 EBF1 ERCC2 ASPSCR1 ARHGAP26 MUC1 SKI UBR5 FANCG JAK1 NFKBIE ERCC3 WAS SMAD3 CLTC SS18 HEY1 ARID2 NUP214 FNBP1 ERBB4 KDSR BCL3 SF3B1 SOCS1 ELF4 HOXD13 LYL1 TRD NCKIPSD NF2 HOXA11 FCGR2B PTEN PAX7 POLD1 ETV1 ELF3 MYCN CSF3R BRD3 CIC CSF1R HRAS SNX29 LRP1B ISX CHST11 PHOX2B MTCP1 SPECC1 TLX1 SDHA MN1 CACNA1D CASP3 MITF NCOR1 RB1 FAM131B PTPN6 ETV6 KAT6A RPL10 DDIT3 CHD4 CD209 PIK3R1 RAD21 MUTYH RUNX1T1 MLLT3 CANT1 PPM1D TNC PBRM1 PIM1 MLLT11 FAM135B USP6 SETD2 CRTC1 MYH11 ZEB1 TERT MUC16 DGCR8 RALGDS FIP1L1 APOBEC3B ZNF429 TFEB MLLT6 CD28 WDCP MSN NSD1 CARD11 SEPTIN9 KTN1 ERBB2 TGFBR2 BAP1 N4BP2 TRAF7 IDH1 PRRX1 SS18L1 AXIN2 RHOA SSX4 SMO FANCE CBL BIRC6 WT1 B2M YWHAE ZMYM3 A1CF HMGA1 MPL CCDC6 RAP1GDS1 TOP1 PDGFRA USP8 RECQL4 NBN CCNC SEPTIN5 CTNNB1 RABEP1 BCORL1 OLIG2 OMD ZNF384 MEN1 AXIN1 LEF1 PAFAH1B2 EPHA7 ROS1 SFRP4 FAS BCR NR4A3 KLK2 FAT3 LMO2 XPC CTNND1 NOTCH1 GPC5 RPL5 FGFR4 PDE4DIP VHL SMAD2 PER1 GNAQ THRAP3 ITGAV IL6ST PPP6C KMT2C MSH6 ZFHX3 ATRX CRNKL1 TET1 CREB3L2 PIK3CB DCC ID3 NDRG1 MET REL ZBTB16 SUZ12 RGPD3 RARA TRIP11 CCR4 BCL9 TAF15 PRKACA BUB1B NOTCH2 ARHGEF10 ELL TNFAIP3 HIP1 FGFR2 GNA11 HOXC13 ACVR2A LEPROTL1 SRSF2 ELK4 SMARCB1 PRKAR1A IKZF1 KAT6B SETD1B AFF1 SSX2 HLA-A AFDN BCL10 CDKN2C PRKCB EWSR1 GRIN2A NTHL1 TAL1 MAP2K1 DDX3X FUBP1 POU5F1 CBFB AFF4 BMP5 FUS CDH1 FLT4 PALB2 GATA2 ATP2B3 BRCA2 RAD17 CYLD TRIM24 SIX1 IGL ARHGEF10L DDX5 KDR KIAA1549 FBXW7 PTCH1 PIERCE2 TBX3 DDR2 CTCF SMC1A CLP1 IGH SGK1 TEC AKAP9 ECT2L GAS7 COL1A1 ATM PTPRB IRF4 ATIC PAX5 PTPRC SDC4 JUN GOLGA5 MSH2 KIF5B BCL2 S100A7 HOXD11 CNTRL JAK3 CEP43 COX6C NCOA1 DNAJB1 SETDB1 NFATC2 KIT ESR1 CDK4 LATS1 MAP3K1 ARNT COL2A1 RMI2 FANCC TFE3 KLF6 KAT7 BRD4 FOXP1 CLIP1 TCEA1 PLAG1 PRDM2 BCL11A AMER1 RPL22 NFE2L2 PRCC KCNJ5 TRIM33 EIF4A2 SBDS CCNB1IP1 RHOH RANBP2 ATP1A1 MYCL PSIP1 NUTM2B HIF1A ZCCHC8 FAM47C PMS1 STAT6 SHTN1 ERBB3 STIL ABL2 NBEA TFG GNAS MALT1 CEBPA SETBP1 NONO HNRNPA2B1 RSPO3 IGF2BP2 HOXA13 ACVR1 VTI1A BTG1 SLC45A3 FANCD2 IDH2 FLT3 ARAF CPEB3 TSHR MYO5A TPM4 CHEK2 NCOR2 KRAS LIFR IL7R SRGAP3 PIK3CA BMPR1A CDKN1B FAT1 MAP3K13 CHIC2 STAT3 NUMA1 GOPC MDM4 ARHGAP5 EZR RUNX1 MAP2K2 SRC NT5C2 ERCC4 CRTC3 SEPTIN6 TLX3 POLG AKT3 CDKN2A TP63 POLQ ZNF521 EP300 BCL2L12 NIN ZMYM2 BAZ1A LRIG3 EPAS1 SET MLLT1 TMEM127 ELN TFPT ASXL2 PPP2R1A RBM15 LATS2 EGFR STAG2 BRIP1 SND1 SFPQ TCF3 WWTR1 DICER1 TPR ABI1 POT1 MAX PREX2 FEN1 MNX1 TNFRSF17 NFIB VAV1 FKBP9 PDCD1LG2 PDGFB GATA3 ALK RAC1 HOOK3 CRLF2 NTRK1 SOX21 POLE ITK CNBD1 GPHN TPM3 CDKN1A RSPO2 CTNNA2 TCF12 TAL2 LCP1 PML CDK6 CIITA H3-3B KDM5A GMPS MDM2 FH NUTM2D CD79B KNL1 HNF1A RET DROSHA RNF43 SIX2 NF1 SRSF3 BLM HLF FLNA STAG1 KDM5C EPS15 ZRSR2 SMAD4 MYB CAMTA1 MYC NCOA4 SIRPA TENT5C APC CBLC EXT2 ETNK1 LMO1 BCLAF1 MAF RNF213 FSTL3 ACSL6 AKT2 SALL4 CREB3L1 NACA BAX DAXX PAX3 TCF7L2 ALDH2 PTPN11 EIF3E BCL7A BIRC3 FCRL4 LMNA WIF1 TRB PBX1 MGMT BCOR LCK H3C2 FEV PTPN13 ERC1 SPOP XPA ASXL1 JAK2 HOXA9 NFKB2 CDK12 MB21D2 SDHB BTK CSMD3 SMARCE1 MLH1 MSI2 CNBP FHIT CEP89 PHF6 GRM3 KMT2D PRPF40B PPARG ZNF331 CBLB NRAS MYD88 FLI1 FOXL2 ACSL3 EML4 HMGA2 KDM6A CHCHD7 CDH17 PTPRD SMARCA4 MAML2 H4C9 CD274 MUC4 LARP4B CASP9 MED12 MTOR CASP8 SDHC CD79A CD74 ETV4 IGK FLCN STK11 HOXC11 IRS4 TP53 RPN1 XPO1 FES H3-3A CHD2 P2RY8 BRCA1 PDGFRB HSP90AB1 STRN CUL3 HERPUD1 ATF1 LZTR1 PRDM16 ETV5 RAF1 TFRC ERCC5 CYP2C8 IL2 TCL1A CNOT3 NSD3 PICALM ACKR3 MLF1 FGFR1 SUFU ERG CCR7 STAT5B PLCG1 SDHAF2 MRTFA SPEN LASP1 CDH10 TRIM27 CCND1 NTRK3 AR EZH2 BCL6 CUX1 CALR MAFB COL3A1 IL21R EPHA3 SOX2 JAZF1 TRA FANCA NUTM1 IKBKB FAT4 BCL9L KMT2A BCL11B GLI1 SYK LPP PPFIBP1 MACC1 MAPK1 SH2B3 WRN ATR CLTCL1 BRAF FGFR3 MECOM CCND2 AKT1 DNMT3A MAP2K4 CBFA2T3 USP44 MYH9 MYOD1 FOXO4 NKX2-1 CDC73 PRF1 PMS2 TET2 SH3GL1 AFF3 ZNRF3 TNFRSF14 PATZ1 SMARCD1 PCM1 KEAP1 TBL1XR1 EED CARS1 SDHD PWWP2A FANCF KNSTRN CXCR4 TSC2 NPM1 RFWD3 FOXO1 RGS7 CTNND2

Column: Table2.xlsx-OPx_v7-Supplementary_Table_3_University_of_Washington-OncoPlex_version_7_Gene_List
Genes (375): RPS15 GEN1 MYC RELA EPCAM ATRX CCNE1 FGFR1 DEPDC5 KDR CDKN1C SMAD3 IL7R ENPP3 JAK2 PPP1CB LYST TP53 BRWD3 CARD11 RAC1 EML4 CCND2 ERBB4 PLK1 AURKA ERG AURKB CTCF EGLN1 PHF6 NF1 DICER1 FH AKT3 SRC BCL2 H3-3B QKI PIK3R1 SMARCB1 SDHC FKBP1A FANCE CDKN1A RAD51C KMT2D TMPRSS2 CDH1 RAF1 PIK3CB NKX2-1 GLI3 DPYD MAP2K1 TFE3 CHEK1 SPRY4 CCND1 SPOP NAT2 PDGFRA MITF NSD1 MTAP SLX4 CALR BRCA2 FANCI COG5 AKAP9 USP7 ROS1 ERCC2 TFG PLK2 VHL GATA1 MEGF6 EP300 HNF1A ABL1 FUBP1 FANCD2 ESR2 RAD21 SRP72 FGFR3 KDM6A FGFR2 HDAC4 NOTCH1 U2AF2 TACSTD2 PRPF40B FANCF SUZ12 MYD88 NPRL3 IKZF1 GATA2 MYCN HDAC9 CRADD JAK3 RPL31 SLC25A13 DIS3L2 SRSF2 H3-3A KCNJ8 STK11 ARID1A FOXA1 NBN ETV6 ACVR1 CDKN2A GALNT12 STAG2 RB1 SF1 MAP2K4 MAPK1 CD274 MET ABCC9 XRCC2 CDK12 CHEK2 CHD1 TRRAP RASA1 NTRK3 FLT3 PALB2 RICTOR PIGA SUFU MED12 NR4A3 MAP7 EPO GNA11 MSH6 SETBP1 RPTOR BRAF AR BCOR MLH1 FANCM SH2B3 POLD1 NAB2 FANCG CSF3R ARID1B WRN GRIN2A RAD51B BAP1 PLK3 KIF5B ABCA10 NUDT15 FANCA BARD1 SMAD2 PDGFRB FANCB BMPR1A BABAM1 RRM2 GREM1 CDK4 PTPRD PTEN AKT2 CDK6 TRAF7 TERT GLI1 U2AF1 MEN1 TET1 CD19 CTNNA1 GAB2 CRLF2 IDH2 BTK SMO GNAQ SMC1A PLK4 CHD3 HSPH1 BCR MYCL PHOX2B BLM TAFA2 YAP1 MLH3 EGFR RAD51D TET3 TYMS OFD1 RUNX1 CHD8 RARA MPL BRCA1 HOOK3 AXIN2 NPRL2 KRAS HNRNPU GNAS HRAS MAX EZH2 MIOS RECQL IGF1R PML ERBB3 KIT UBR5 DDX41 JAK1 PTPN11 CTNNB1 PTCH1 SMAD4 NTHL1 RSPO2 EIF3E STAT6 EBF1 ANGPTL1 ARAF CDKN2B TSC1 ZRSR2 NRAS MC1R GATA3 EED PAK1 FANCL SNAPC3 ABRAXAS1 BRIP1 EPHA5 PLCG2 FOXR2 RRM1 DAXX ANKRD26 CDK9 MYOD1 CBL BCORL1 POLE PRPS1 CSF1R ID3 FANCC BCL2L11 MYB NPM1 CDK8 DNMT3A APC ASXL2 EPHA3 MCL1 ATM EPHB6 IDH1 ASXL1 ESR1 TLX1 SAMD9L SHH ZBTB16 RSPO3 NF2 KMT2A SMARCA4 MUTYH SF3B1 ATR MSH2 NOTCH3 TACC3 EPAS1 MTOR MDM2 EPHB2 ZFTA BICRA PIK3CA FLT1 SIGLEC10 PBRM1 DDR2 STAT5B DOCK7 CBLB KDM2B ABL2 EPOR PRKAR1A MDM4 RHEB SETD2 RPL10 ROR1 FBXW7 ASPH KLF4 PDCD1LG2 TET2 SDHA PAX5 ERBB2 TSC2 KTN1 CBLC WT1 NRP1 MRE11 RINT1 NOP53 GRM3 CUX1 TCF3 PMS2 ALK SDHB NTRK1 SDHD KMT2C AKT1 RIT1 CRX CEBPA SMC3 RET RPS20 TP73 NOTCH2 PPM1D FGFR4 TGFBR2 HIF1A AXL ABCA12 TTYH1 H3C2 NT5C2 MAP2K2 MN1 BIRC3 CREBBP FLT4 BAK1 CD74 NTRK2 DNAJB1 GPC3
